Paper: PMC6321157
Source: Rummagene, which extracts columns of genes from supplementary tables. Genes are given as human symbols even where the study used another organism, and not in the table's order.

Column: pharmaceutics-10-00169.nxml--Nanosponge_Type
Caption: blank nanosponges were fabricated by using a melt method in five different molar concentrations (**Table 1**)  Molar ratios of β-cyclodextrin and diphenyl carbonate (n = 3, mean ± SD)NS2NS4NS6NS8NS10
Genes (4): LZTR1, NRAS, RIT1, SOS1
